Gene lists read by software from the paper's tables and supplementary files (Rummagene). Names were converted to human gene symbols, whatever the organism studied; row order is not kept.

Genes (9): GNGT1, EPN1, EPN2, CHD2, FSHR, OPA1, BMP15, EPN3, CHD1
Column: MCS004143Won.nxml--POG_ID
Caption: found in Figure 4. Genomic variants for each case discussed can be found in **Table 5**  Variant tableMGM1MGM2CHD1EPN1EPN2EPN3ODG1ODG2GBM1GBM2GNG1PXA1

Genes (13): CIC, NF1, TP53, MSH3, DNMT1, BRAF, KMT2D, ATRX, EGFR, IDH1, MN1, CHD6, PTEN
Column: MCS004143Won.nxml--Gene
Caption: found in Figure 4. Genomic variants for each case discussed can be found in **Table 5**  Variant tableMGM1MGM2CHD1EPN1EPN2EPN3ODG1ODG2GBM1GBM2GNG1PXA1

Genes (8): FSHR, EPN2, CHD1, OPA1, EPN1, GNGT1, BMP15, EPN3
Column: MCS004143Won.nxml--Parent_of_origin_optional
Caption: found in Figure 4. Genomic variants for each case discussed can be found in **Table 5**  Variant tableMGM1MGM2CHD1EPN1EPN2EPN3ODG1ODG2GBM1GBM2GNG1PXA1

Paper: PMC6672021
